Source: Rummagene, which extracts columns of genes from supplementary tables. Genes are given as human symbols even where the study used another organism, and not in the table's order.

Genes (1736): A1CF A2M AAMP AARS1 AASDHPPT ABCD3 ABCE1 ABCF1 ABCF2 ABHD14B ACAA1 ACAT2 ACIN1 ACLY ACO1 ACOT1 ACOT7 ACOX1 ACP1 ACSL3 ACSL4 ACSL5 ACTC1 ACTN1 ACTN4 ACTR1A ACTR1B ACTR2 ACTR3 ACY1 ADAR ADH4 ADH5 ADI1 ADISSP ADK ADPGK ADRM1 ADSL ADSS2 AFP AGFG1 AGFG2 AGT AGXT AHCTF1 AHCY AHNAK AHSA1 AHSG AIMP1 AIMP2 AIP AK1 AK2 AKAP8 AKR1A1 AKR1B1 AKR1B10 AKR1C1 AKR1C2 AKR1C3 AKR7A2 ALAD ALB ALDH16A1 ALDH1A1 ALDH3A2 ALDH7A1 ALDOA ALDOC ALG1 ALG2 ALYREF ANP32A ANP32B ANXA11 ANXA4 ANXA5 ANXA6 ANXA7 AP1B1 AP1M1 AP1S1 APEH APEX1 APMAP APOA1 APOB APOE APOH APOL2 APRT ARCN1 ARF4 ARF5 ARFGAP1 ARFGAP2 ARFIP1 ARFIP2 ARHGAP1 ARHGAP18 ARHGDIA ARID1A ARID3A ARL2BP ARL3 ARL8B ARPC1B ARPC2 ARPC3 ARPC4 ARPC5 ASF1A ASGR1 ASL ASNS ASPH ASPSCR1 ASRGL1 ASS1 ATF2 ATG4B ATG5 ATG9A ATIC ATL2 ATOX1 ATP1B3 ATP2A2 ATP5F1A ATP5F1B ATP5PO ATP6V0D1 ATP6V1A ATP6V1B2 ATP6V1E1 ATP6V1G1 ATXN10 ATXN2 ATXN2L B2M B4GALT1 BACC1 BAG2 BAG6 BANF1 BAX BCAM BCAP31 BCAS2 BCAT1 BCCIP BCLAF1 BDH2 BID BKGD BLMH BLVRA BLVRB BOLA2 BOLA2B BPNT1 BPNT2 BRD4 BSG BTF3 BUB3 BUD31 BYSL BZW1 BZW2 C11orf68 C2orf72 C3 C4B CAB39 CACYBP CALD1 CALM1 CALM2 CALM3 CALR CALU CAMK2D CAND1 CANX CAP1 CAPN1 CAPNS1 CAPRIN1 CAPZA1 CAPZA2 CAPZB CARHSP1 CARS1 CASP3 CAT CBR1 CBS CBX3 CBX5 CCAR1 CCAR2 CCDC12 CCDC124 CCDC137 CCDC47 CCDC86 CCDC9 CCT2 CCT3 CCT4 CCT5 CCT6A CCT7 CCT8 CD2AP CDC42 CDC5L CDK1 CDK5 CDK5RAP3 CDK6 CDV3 CEBPB CENPV CERS2 CES1 CES2 CETN2 CFL1 CFL2 CHD1L CHERP CHLSN CHMP4A CHMP4B CHMP6 CHORDC1 CIAO1 CIAO2B CIAPIN1 CIRBP CISD2 CKAP4 CKB CLIC1 CLIC4 CLINT1 CLIP2 CLTA CLTB CLTC CLUH CMBL CMPK1 CNBP CNDP2 CNN2 CNN3 CNOT11 CNOT12 CNOT2 CNOT3 CNOT7 CNOT9 CNP CNPY2 COASY COIL COL18A1 COLGALT1 COMMD2 COMT COPA COPB1 COPB2 COPE COPG1 COPS3 COPS4 COPS5 COPS6 COPS7A COPS7B COPS8 COPZ1 CORO1B CORO1C COTL1 COX17 COX4I1 COX5B COX6B1 COXFA4 CPNE1 CPNE3 CPPED1 CPSF4 CPSF6 CPSF7 CPVL CREB1 CRELD1 CRIP1 CRIP2 CRK CRKL CRTAP CRYL1 CRYZ CS CSDE1 CSE1L CSK CSNK2A1 CSNK2A2 CSNK2B CSRP1 CSTB CSTF2 CTBP1 CTNNB1 CTNNBIP1 CTNNBL1 CTNND1 CTPS1 CTSA CTSB CTSC CTSD CUL4A CUTA CWC15 CYB5A CYB5B CYB5R3 CYCS CYP20A1 CYP51A1 CYRIB DARS1 DAZAP1 DBI DBNL DBR1 DCK DCP1A DCP2 DCPS DCTD DCTN1 DCTN2 DCTPP1 DCUN1D1 DCXR DDAH1 DDC DDI2 DDOST DDRGK1 DDT DDX1 DDX17 DDX19A DDX20 DDX21 DDX23 DDX39B DDX3X DDX3Y DDX42 DDX47 DDX5 DDX6 DEK DERA DFFA DHCR24 DHCR7 DHFR DHRS11 DHRS2 DHRS7 DHX15 DHX29 DHX36 DHX9 DLGAP4 DNAJA1 DNAJA2 DNAJB1 DNAJB11 DNAJC10 DNAJC2 DNAJC3 DNAJC8 DNM1L DNM2 DNMT1 DNPEP DNPH1 DPH5 DPM1 DPP3 DPP4 DPY30 DPYSL2 DRG1 DRG2 DSTN DTD1 DTYMK DUSP3 DUSP9 DUT DYNC1I2 DYNC1LI2 DYNLL1 ECH1 ECHS1 ECI2 EDC3 EDF1 EEF1B2 EEF1D EEF1E1 EEF1G EEF2 EFHD2 EHD1 EIF1 EIF1AX EIF1B EIF2A EIF2AK2 EIF2B1 EIF2B2 EIF2B4 EIF2S1 EIF2S2 EIF2S3 EIF3A EIF3B EIF3C EIF3D EIF3E EIF3F EIF3G EIF3H EIF3I EIF3J EIF3K EIF3L EIF3M EIF4A1 EIF4A2 EIF4A3 EIF4B EIF4E EIF4E2 EIF4EBP1 EIF4G1 EIF4G2 EIF4H EIF5 EIF5A EIF5B EIF6 EIPR1 ELAVL1 ELOB ELOC EMC2 EMC7 EMG1 EML4 ENO1 ENO2 ENO3 ENOPH1 ENSA ENTPD5 ENY2 EPHX1 EPRS1 EPS8L2 ERGIC1 ERGIC3 ERH ERLIN1 ERLIN2 ERO1A ERP29 ERP44 ESD ESYT1 ETF1 ETFA ETFB EWSR1 EXOSC1 EZR FABP1 FABP5 FADS2 FAH FAM114A1 FAM3C FAM50A FARSA FARSB FASN FAU FBL FBXO2 FBXO22 FBXO7 FCGRT FDFT1 FDPS FEN1 FGA FGG FH FIP1L1 FKBP10 FKBP1A FKBP2 FKBP3 FKBP4 FKBP8 FLNA FLNB FMO5 FMR1 FN1 FN3K FN3KRP FNTA FNTB FSAF1 FSCN1 FTCD FTO FUBP1 FUBP3 FUS FXR1 FXR2 G3BP1 G3BP2 G6PD GAA GALE GALK1 GALM GALNT2 GALT GAMT GANAB GAPDH GARS1 GART GATAD2A GBE1 GCA GCHFR GCLC GCLM GCN1 GDI2 GEMIN2 GEMIN6 GET3 GET4 GFPT1 GFUS GGA2 GGCT GGH GID8 GIGYF2 GINS3 GINS4 GIPC1 GLG1 GLO1 GLOD4 GLRX GLRX3 GLUD1 GLUL GMDS GMFB GMPPA GMPR2 GMPS GNAI3 GNB1 GNB2 GNL3 GNPDA1 GNPNAT1 GOLPH3 GORASP2 GOT1 GOT2 GPC3 GPD1 GPHN GPI GPS1 GPX2 GRB2 GRHPR GRN GSN GSPT1 GSR GSS GSTA2 GSTM2 GSTM3 GSTO1 GTF2F2 GTF2I GYG1 H1-0 H1-10 H1-2 H1-4 H1-5 H3C1 H3C10 H3C11 H3C12 H3C4 H3C6 H3C7 H3C8 H4C1 H4C11 H4C12 H4C13 H4C14 H4C15 H4C16 H4C2 H4C3 H4C4 H4C5 H4C6 H4C8 H4C9 HAAO HABP4 HACL2 HAGH HARS1 HAT1 HCFC1 HDDC2 HDGF HDLBP HEBP1 HEBP2 HEXB HEXIM1 HGD HGS HINT1 HM13 HMBS HMG20A HMGA1 HMGA2 HMGB1 HMGB2 HMGB3 HMGCS1 HMOX2 HNMT HNRNPA0 HNRNPA1 HNRNPA2B1 HNRNPA3 HNRNPAB HNRNPC HNRNPD HNRNPDL HNRNPF HNRNPH1 HNRNPH2 HNRNPH3 HNRNPK HNRNPL HNRNPM HNRNPR HNRNPU HNRNPUL1 HNRNPUL2 HP1BP3 HPCAL1 HPD HPRT1 HS1BP3 HS2ST1 HSBP1 HSD17B12 HSD17B4 HSD3B7 HSP90AA1 HSP90AB1 HSP90B1 HSPA14 HSPA4 HSPA5 HSPA8 HSPA9 HSPB1 HSPBP1 HSPD1 HSPE1 HSPH1 HYOU1 HYPK IAH1 IARS1 IDE IDH1 IDH2 IDI1 IGF2BP1 IGF2BP2 IGF2BP3 IGF2R IKBIP IL1RN ILF2 ILF3 ILK IMPA1 IMPDH2 IPO4 IPO5 IPO9 IRF2BP2 IRGQ ISOC1 IST1 ISYNA1 ITIH2 ITPA JPT1 JPT2 KARS1 KHDRBS1 KHK KHSRP KIF2A KNOP1 KPNA2 KPNA3 KPNA6 KPNB1 KRR1 KRT1 KRT18 KRT19 KRT8 KTN1 KYNU LACTB2 LAD1 LAMP1 LAMP2 LAMTOR1 LANCL1 LAP3 LARP1 LARP4B LARS1 LASP1 LDHA LEMD2 LEMD3 LGALS1 LGALS3 LIN28B LMAN1 LMAN2 LMAN2L LMNA LMNB1 LMNB2 LMO7 LPCAT1 LPP LRIF1 LRPAP1 LRPPRC LRRC47 LRRC59 LRRFIP1 LSM1 LSM12 LSM2 LSM3 LSM4 LSS LTA4H LUC7L LYAR LYPLA1 LYPLA2 LYZ LZIC MAGED1 MAN1A1 MANF MAP2K2 MAP2K3 MAP2K4 MAP4 MAP4K4 MAPK1 MAPK14 MAPK3 MAPRE1 MAPRE2 MARCKS MARCKSL1 MARS1 MAT1A MAT2A MAT2B MATR3 MAVS MAZ MBNL1 MCM3 MCM4 MCM6 MCM7 MCMBP MCRIP1 MDC1 MDH1 MDH2 MDK MEMO1 MESD METAP1 METAP2 METTL1 MIF MINPP1 MKI67 MLEC MMS19 MOGS MORF4L1 MOV10 MPI MPST MRE11 MRI1 MRPL12 MSH6 MSI2 MT2A MTAP MTDH MTHFD1 MTPN MTTP MVD MVK MYBBP1A MYCBP MYG1 MYH10 MYH9 MYL6 NAA10 NAA15 NAA50 NAE1 NAMPT NANS NAP1L1 NAP1L4 NAPA NAPG NARS1 NASP NAXE NCLN NCOA5 NDRG1 NDRG2 NDRG3 NDUFA8 NDUFS6 NDUFV2 NEDD8 NELFA NELFE NENF NFKB1 NHERF1 NHP2 NIBAN2 NIFK NIT1 NIT2 NME1 NME1-NME2 NMT1 NOB1 NOLC1 NONO NOP16 NOP2 NOP56 NOP9 NOSIP NPC2 NPEPPS NPLOC4 NPM1 NQO1 NQO2 NRAS NSDHL NSF NSFL1C NTMT1 NTPCR NUBP1 NUBP2 NUCB1 NUCLEOLIN NUDC NUDCD2 NUDT21 NUDT3 NUDT4 NUDT5 NUFIP2 NUMA1 NUP153 NUP214 NUP35 NUP50 NUP54 NUP58 NUP98 NUTF2 NXF1 NXN OLA1 OS9 OSTF1 OTUB1 OTUD6B OXSR1 P3H1 P3H3 P4HA1 P4HA2 P4HB PA2G4 PABPC1 PABPC4 PABPN1 PACSIN2 PAFAH1B1 PAFAH1B2 PAFAH1B3 PAH PAICS PAIP1 PAK2 PAPSS1 PARK7 PARP1 PCBD1 PCBP1 PCBP2 PCM1 PCMT1 PCNA PCNP PCYOX1 PCYT2 PDAP1 PDCD10 PDCD4 PDCD5 PDCD6 PDCD6IP PDIA3 PDIA4 PDIA5 PDIA6 PDLIM1 PDLIM5 PDRG1 PDS5A PDS5B PDXDC1 PDXK PDXP PEA15 PEBP1 PECR PEF1 PEG10 PEG3 PEPD PFAS PFDN1 PFDN2 PFDN4 PFDN5 PFDN6 PFN1 PFN2 PGAM1 PGC PGD PGK1 PGLS PGM1 PGM2 PGM3 PGP PGRMC1 PGRMC2 PHF5A PHGDH PHIP PHPT1 PHYHIPL PI4K2A PIGS PIH1D1 PIN4 PIPOX PIR PITPNA PITPNB PKM PLA2G12B PLIN2 PLIN3 PLOD1 PLOD2 PLOD3 PLPBP PLRG1 PLS3 PM20D2 PMM2 PNO1 PNP PNPO POFUT1 POLDIP3 POLR1C POLR1G POLR2A POLR2E POLR2H PON2 POR POU2F1 PPA1 PPAT PPCS PPIA PPIB PPID PPIF PPIH PPIL1 PPIL3 PPM1B PPM1F PPME1 PPP1CA PPP1R10 PPP1R14B PPP1R7 PPP1R8 PPP2CA PPP2R1A PPP2R2A PPP2R5D PPP3R1 PPP4C PPP5C PPP6C PPT1 PQBP1 PRDX1 PRDX2 PRDX3 PRDX4 PRDX5 PRDX6 PREP PRKACA PRKAR1A PRKCSH PRKRA PRMT1 PRMT5 PRPF19 PRPF6 PRPS1 PRPS2 PRPSAP1 PRRC1 PRRC2A PRRC2C PRXL2A PSAP PSAT1 PSIP1 PSMA1 PSMA2 PSMA3 PSMA4 PSMA5 PSMA6 PSMA7 PSMB1 PSMB2 PSMB3 PSMB4 PSMB5 PSMB6 PSMB7 PSMB8 PSMC1 PSMC2 PSMC3 PSMC4 PSMC5 PSMC6 PSMD1 PSMD10 PSMD11 PSMD12 PSMD13 PSMD14 PSMD2 PSMD3 PSMD4 PSMD5 PSMD6 PSMD7 PSMD8 PSMD9 PSME1 PSME2 PSME3 PSMF1 PSPC1 PSPH PTBP1 PTBP3 PTGES3 PTPA PTPN1 PTRH2 PTRHD1 PUF60 PUM1 PURA PURB PUS10 PUS7 PYGB PYGL PYM1 QARS1 QDPR QKI QNG1 QPRT RAB10 RAB11B RAB14 RAB17 RAB18 RAB1A RAB1B RAB21 RAB2A RAB2B RAB4A RAB5B RAB5C RAB6A RAB7A RAB8A RABEPK RABGGTB RAC1 RACK1 RAD23A RAD23B RAE1 RALA RALB RALY RAN RANBP1 RANBP2 RAP1B RAP1GDS1 RARS1 RBBP4 RBBP7 RBBP9 RBM12 RBM14 RBM15 RBM17 RBM22 RBM3 RBM39 RBM4 RBM42 RBM8A RBMS1 RBMX RBP4 RBPMS RCC1 RCC2 RCN1 RCN2 RDH11 RDX REEP5 REEP6 RETREG3 REXO2 REXO4 RFC1 RGN RHOA RHOB RIC8A RIF1 RNASET2 RNF2 RNF213 RNH1 RNPEP RO60 ROCK2 RPA2 RPA3 RPAP3 RPE RPIA RPL10 RPL10A RPL11 RPL12 RPL13 RPL13A RPL14 RPL15 RPL17 RPL18 RPL18A RPL19 RPL21 RPL22 RPL23 RPL23A RPL24 RPL26 RPL27 RPL27A RPL28 RPL29 RPL3 RPL30 RPL31 RPL32 RPL34 RPL35 RPL35A RPL36 RPL36AL RPL37A RPL38 RPL4 RPL5 RPL6 RPL7 RPL7A RPL8 RPL9 RPLP0 RPLP1 RPLP2 RPN1 RPN2 RPRD1B RPRD2 RPS10 RPS11 RPS12 RPS13 RPS14 RPS15 RPS15A RPS16 RPS18 RPS19 RPS2 RPS20 RPS21 RPS23 RPS24 RPS25 RPS26 RPS27 RPS27A RPS28 RPS29 RPS3 RPS3A RPS4X RPS4Y1 RPS5 RPS6 RPS6KA3 RPS7 RPS8 RPS9 RPSA RRBP1 RRM1 RRP1B RRS1 RSL1D1 RTCA RTCB RTN4 RTRAF RUVBL1 RUVBL2 S100A1 S100A13 S100A6 S100P SACM1L SAE1 SAFB SAFB2 SAMHD1 SAP130 SAP18 SAR1A SAR1B SARNP SARS1 SART1 SBDS SCAF4 SCAMP1 SCAMP3 SCCPDH SCD SCFD1 SCLY SCOC SCP2 SCRN1 SDF2L1 SDF4 SEC13 SEC22B SEC23A SEC23IP SEC24A SEC24B SEC24C SEC24D SEC31A SEC61B SELENBP1 SEPTIN11 SEPTIN2 SEPTIN7 SEPTIN9 SERBP1 SERPINA1 SERPINB1 SERPINB6 SERPINB9 SERPINH1 SET SF1 SF3A1 SF3A2 SF3A3 SF3B1 SF3B2 SF3B4 SF3B5 SFN SFPQ SGTA SH3BGRL SH3BGRL2 SH3BGRL3 SH3GL1 SHPK SIN3A SKIC8 SKP1 SLAIN2 SLC2A1 SLC30A7 SLC39A14 SLC3A2 SMARCA4 SMARCE1 SMN1 SMN2 SMNDC1 SMS SNAP23 SND1 SNRNP40 SNRPA SNRPA1 SNRPB2 SNRPC SNRPD2 SNRPD3 SNRPE SNTB1 SNU13 SNW1 SNX1 SNX2 SNX3 SNX4 SNX5 SNX6 SOD1 SORD SPATS2L SPCS2 SPCS3 SPR SPTBN1 SQLE SRC SRM SRP14 SRP54 SRP68 SRP72 SRP9 SRPK1 SRPRB SRRM2 SRSF1 SRSF10 SRSF2 SRSF3 SRSF7 SRSF9 SRXN1 SSB SSBP1 SSR1 SSR4 ST13 STAM STARD10 STAT1 STAT3 STAU1 STAU2 STIM1 STIP1 STK39 STMN1 STRAP STRN3 STT3A STX12 STX5 STX7 STX8 STXBP2 SUB1 SULT1A1 SULT1A3 SULT2A1 SUMF2 SUMO2 SYF2 SYNCRIP SYNGR2 SYVN1 TAGLN TAGLN2 TALDO1 TARDBP TARS1 TBC1D13 TBCA TBCB TBL2 TCEA1 TCERG1 TCOF1 TCP1 TECR TERF2 TF TFAM TFG TFRC THEM6 THOC2 THOP1 THRAP3 THYN1 TIA1 TIAL1 TIGAR TIMM13 TIMM8A TIPRL TJP2 TKT TLN1 TM9SF2 TM9SF4 TMA16 TMA7 TMCO1 TMED1 TMED10 TMED2 TMED4 TMED5 TMED7 TMED9 TMEM214 TMEM230 TMEM43 TMOD3 TMPO TMT1A TMX1 TNPO1 TOLLIP TOM1 TOMM34 TOP2A TOR1AIP1 TP53I3 TPD52 TPD52L2 TPI1 TPM3 TPM4 TPMT TPP2 TPR TPRKB TPT1 TRAPPC4 TRIM25 TRIM28 TRIM71 TRIP12 TRIP13 TRIP4 TRIR TRMT6 TRNT1 TSG101 TSLIG2 TSLIG3A TSLIG3B TSN TSNAX TTC38 TTC9C TTLL12 TUBA1B TUBA1C TUBB TUBB2A TUBB3 TUBB4A TUBB4B TUBB6 TUBG1 TUFM TWF1 TWF2 TXLNA TXN TXNDC12 TXNDC17 TXNDC5 TXNL1 TXNRD1 U2AF2 UAP1 UAP1L1 UBA1 UBA2 UBA3 UBA5 UBAP2 UBAP2L UBE2D3 UBE2I UBE2K UBE2L3 UBE2M UBE2N UBE2V1 UBE2Z UBFD1 UBL4A UBLCP1 UBQLN1 UBTF UBXN1 UBXN4 UCHL3 UCHL5 UFC1 UFD1 UGDH UGGT1 UGP2 UGT2A3 UMPS UPF1 UQCRB UQCRH UROD USO1 USP10 USP14 USP36 USP39 USP5 USP7 VAMP3 VAMP8 VAPA VAPB VARS1 VASP VAT1 VBP1 VCL VCP VDAC1 VDAC2 VDAC3 VIL1 VPS25 VPS26A VPS29 VPS35 VPS4A VPS4B VSNL1 VTA1 VTI1A WARS1 WASL WBP11 WDFY1 WDR1 WDR12 WDR33 WDR46 WDR77 XPO1 XPO5 XRCC5 XRCC6 XRN2 XYLB YAP1 YARS1 YBX1 YBX3 YLPM1 YTHDF1 YTHDF2 YTHDF3 YWHAB YWHAE YWHAG YWHAH YWHAQ YWHAZ ZC3H15 ZC3H7A ZC3HAV1 ZCCHC3 ZCCHC9 ZFR ZMPSTE24 ZNF207 ZNF346 ZNF706 ZPR1 ZYX
Column: supp_063172.117_Supplemental_File_6.tsv--ensembl_gene_id
Caption: Supplemental Material

Paper: PMC5733575
